Source: Rummagene, which extracts columns of genes from supplementary tables. Genes are given as human symbols even where the study used another organism, and not in the table's order.

Genes (5): ADAM17, CCN4, CXCR4, FZD7, PLD1
Column: ncrna-09-00063.nxml--Target
Caption: exacerbate or attenuate the severity of the malignancy, as delineated in Table 1 and **Table 2**  Wnt signaling modulating tumor-suppressive ncRNAs in HNC-ADAM17WISP1PLD1FZD7CXCR4Wnt-7b

Paper: PMC10610319
